Paper: PMC4164302
Source: Rummagene, which extracts columns of genes from supplementary tables. Genes are given as human symbols even where the study used another organism, and not in the table's order.

Column: v1.xml-Table_2-Symbol
Genes (40): PTX3 TUBB6 FOSB TGM3 ANKRD28 TCN1 CCR3 EFHC1 CA4 HEY1 TSHB CEBPE EMP1 VSIG4 ABCA13 FPR3 FKBP1A MMP9 OLIG1 ECT2 PGLYRP1 SERPINI2 CD24 LMNA CEACAM8 CDK5R1 MS4A3 CTSG DEFA4 BMX CEACAM6 TRNP1 CAMP CRIP1 SLC2A5 BPI CFAP126 S100A10 LCN2 FN1

Column: v1.xml-Table_4-Symbol
Genes (28): CTSG MMP8 PRSS33 CEACAM6 LTF MS4A3 CCR3 CAMP CRISP3 TACSTD2 TSHB OLFM4 CD24 OLR1 TCN1 DEFA4 EMP1 ELANE BPI ANKRD28 CEACAM8 LCN2 RETN CNTNAP3B RNASE3 PTX3 CNTNAP3 ECT2

Column: v1.xml-Table_6-Symbol
Genes (38): OLFM4 OLR1 ANKRD28 S100A10 RETN CNTNAP3 CAMP BPI BMX LTF EMP1 CFAP126 VSIG4 MS4A3 TCN1 CRISP3 FOSB SERPINI2 CRIP1 DEFA4 CD24 CEBPE FPR3 CTSG PTX3 PGLYRP1 ECT2 EFHC1 ELANE CEACAM6 CA4 LCN2 TRNP1 LMNA ABCA13 CEACAM8 TUBB6 CCR3
